Paper: PMC11836410
Gene lists read by software from the paper's tables and supplementary files (Rummagene). Names were converted to human gene symbols, whatever the organism studied; row order is not kept.

Column: 41598_2024_Article_84461.nxml-Table_2-Target_gene
Genes (6): ATF6 HSPA5 EIF2AK3 ATG5 SQSTM1 XBP1
